Paper: PMC4528200
Source: Rummagene, which extracts columns of genes from supplementary tables. Genes are given as human symbols even where the study used another organism, and not in the table's order.

Column: fendo-06-00115.nxml--Gene_symbol
Caption: within the datasets available within the two platforms as indicated in Tables 2 and **3**  Correlation of ONR expression to RFS in breast cancer patientsNR0B1NR0B2NR1D1NR1D2NR1F1NR1F2NR1F3NR2A1NR2A2NR2C1NR2C2NR2E1NR2E3NR2F1NR2F2NR2F6NR3B1NR3B2NR3B3**NR4A1NR4A2NR4A3NR5A1NR5A2NR6A1
Genes (25): RORC, NR5A1, NR2C1, NR2E1, NR2C2, NR2F1, NR1D2, RORB, NR6A1, HNF4A, NR2F2, NR0B2, ESRRG, ESRRB, NR0B1, NR1D1, ESRRA, NR4A2, NR2E3, NR4A1, NR2F6, NR4A3, NR5A2, RORA, HNF4G
